Paper: PMC6074827
Gene lists read by software from the paper's tables and supplementary files (Rummagene). Names were converted to human gene symbols, whatever the organism studied; row order is not kept.

Column: cia-13-1321.nxml--Gene
Caption: Additional mutations discovered in the proband by NGSExACPINK1CR1PSEN2BIN1PARK2SIGMAR1CTNNA3GAB2SORL1LRP6LRRK2SPG11MAPTABCA7NOTCH3
Genes (15): ABCA7, BIN1, CR1, CTNNA3, GAB2, LRP6, LRRK2, MAPT, NOTCH3, PINK1, PRKN, PSEN2, SIGMAR1, SORL1, SPG11
